Paper: PMC2627520
Gene lists read by software from the paper's tables and supplementary files (Rummagene). Names were converted to human gene symbols, whatever the organism studied; row order is not kept.

Column: TOBIOCJ-2-135.nxml--Gene_Name
Caption: **1**  Designation of the six human enzymes associated with chondroitin sulfate glycosaminoglycan chain polymerization. Note that an additional eight or more enzymes can be involved in the synthesis of GAG chains, some of which may impact of GAG elongation, but this table and paper focuses on those enzymes primarily involved in GAG chain polymerizationCSGALNACT1CSGALNACT2CSGLCATCHSY1CHPFCHSY3
Genes (5): CHSY3, CSGALNACT1, CHPF, CSGALNACT2, CHSY1
